Paper: PMC11609121
Gene lists read by software from the paper's tables and supplementary files (Rummagene). Names were converted to human gene symbols, whatever the organism studied; row order is not kept.

Column: 221_2024_6951_MOESM1_ESM.docx-2-
Genes (5): C2, C3, C4A, C5, C6
